Paper: PMC9266834
Gene lists read by software from the paper's tables and supplementary files (Rummagene). Names were converted to human gene symbols, whatever the organism studied; row order is not kept.

Column: ijms-23-07192.nxml--Gene_Symbol
Caption: immune evasion were significantly modulated in LECs but not in VECs as shown in **Table 8**  List of genes and the enriched pathways associated with metabolic mechanisms differentially modulated in LECs and VECsLECsGlycolysisGAPDHPGK1PKMENO1One-carbon metabolism/nucleotide synthesisPHGDHSHMT2CADIMPDH2MTHFD2NME4NME1-NME2;NME1;NME2TYMSUrea/TCA cycleODC1; SNORA80BSRMASS1PYCR1ASNSGOT1Oxidative Phosphorylation GenesCOX7CCOX5BNDUFB7COX7BATP5G1COX6B1ATP5DNDUFB6NDUFS3NDUFS2NDUFS1UQCRHUQCRFS1NDUFA7ATP6V0CUQCR10ATP5A1ATP5BNDUFA8COX5AATP6AP1SDHDNDUFV1COX8AUQCRC1ATP5J2COX7A2COX4I1UQCRBATP5C1ATP5G3ATP5F1COX6A1
Genes (34): ANLN, AP3B2, ATP6AP1, AURKA, BUB1, CD68, CDC20, CEP55, CLASP1, CTSA, DLGAP5, ECT2, ENTPD4, GBA1, IGF2R, KIF11, KIF20A, KIF23, KIF4A, LIPA, MCOLN1, NDC80, NUSAP1, PLK1, PPT2, PRC1, RCC2, SKA2, SLC11A2, SORT1, STIL, TPX2, TTK, ZWILCH

Column: ijms-23-07192.nxml--Gene
Genes (49): ASNS, ASS1, ATP5F1A, ATP5F1B, ATP5F1C, ATP5F1D, ATP5MC1, ATP5MC3, ATP5MF, ATP5PB, ATP6AP1, ATP6V0C, CAD, COX4I1, COX5A, COX5B, COX6A1, COX6B1, COX7A2, COX7B, COX7C, COX8A, ENO1, GAPDH, GOT1, IMPDH2, MTHFD2, NDUFA7, NDUFA8, NDUFB6, NDUFB7, NDUFS1, NDUFS2, NDUFS3, NDUFV1, NME4, PGK1, PHGDH, PKM, PYCR1, SDHD, SHMT2, SRM, TYMS, UQCR10, UQCRB, UQCRC1, UQCRFS1, UQCRH
